Paper: PMC7406663 (part 2 of 2)
Gene lists read by software from the paper's tables and supplementary files (Rummagene). Names were converted to human gene symbols, whatever the organism studied; row order is not kept.

Column: Table_1.XLSX-Table5-Unnamed_1
Caption: and 55 SBGs in the tumor, of which 32 were common (Figures 2A,C and **Supplementary Table S1**)  Click here for additional data file
Genes (1589): AAK1, ABCA10, ABCA6, ABCA8, ABCA9, ABCC3, ABCC4, ABCC8, ABCG1, ABHD17C, ABI3, ABI3BP, ABR, ABTB2, ABTB3, ACACB, ACOT11, ACOT7, ACSL5, ACSM5, ACTA2, ACTN1, ADAM15, ADAM22, ADAM33, ADAMTS10, ADAMTS2, ADAMTS4, ADAMTS5, ADAMTS7, ADAMTS9, ADAP2, ADD3, ADGRA3, ADGRG2, ADGRL2, ADGRV1, ADH1B, ADK, ADM, ADM2, ADORA1, ADORA3, AFF2, AGPAT4, AGRN, AGT, AGTR1, AHNAK2, AHR, AIF1, AIF1L, AJAP1, AK1, AKAP12, AKR1C1, AKR1C2, AKR1E2, ALDH1A1, ALDH1A2, ALDH1A3, ALDH1B1, ALDH3B1, ALOX15B, ALOX5, ALOX5AP, ALPL, ALS2CL, AMIGO2, ANGPTL1, ANGPTL2, ANGPTL4, ANK2, ANK3, ANKRD13D, ANKRD18A, ANKRD37, ANKRD65, ANKRD9, ANKS1B, ANO5, ANPEP, ANTXR1, ANXA1, ANXA2, AOX1, AP1S3, APLNR, APOC1, APOD, APOE, APOL1, AQP4, AR, ARAP2, ARHGAP19, ARHGAP20, ARHGAP24, ARHGAP28, ARHGAP6, ARHGDIB, ARHGEF2, ARHGEF28, ARHGEF37, ARHGEF38, ARMCX3, ARMCX6, ARRDC2, ARSJ, ART4, ASPH, ASPNAT, ASXL3, ATF3, ATIC, ATP10A, ATP10D, ATP11A, ATP2C2, ATP7B, AUTS2, AVEN, AVPR1A, AXIN2, B3GALT5, B3GAT1, B3GNT7, B4GALNT3, BAG3, BAIAP2, BAIAP3, BASP1, BAX, BBC3, BBLN, BBOX1, BCAT1, BCL11A, BCL11B, BCL2, BCL2L1, BCL2L11, BCL3, BCO2, BEX1, BHLHE40, BHLHE41, BICDL2, BID, BLNK, BMAL1, BMERB1, BMP1, BMP2, BMP8A, BNIPL, C10orf95, C12orf75, C14orf132, C16orf46, C16orf86, C16orf89, C1QA, C1QB, C1QC, C1QTNF6, C1QTNF7, C1R, C1S, C1orf115, C1orf116, C1orf162, C1orf216, C1orf54, C2CD4B, C2CD4C, C2orf81, C3, C3AR1, C3orf52, C4A, C7, CA11, CA12, CA2, CA4, CACNA1D, CACNA2D1, CACNB1, CACNB4, CALCA, CAMK1D, CAMK2N1, CAPN6, CARD11, CARMIL2, CARNS1, CARTPT, CASZ1, CAVIN2, CBLN1, CBR3, CCDC110, CCDC117, CCDC121, CCDC146, CCDC170, CCDC74A, CCDC85A, CCDC85B, CCDC88C, CCDC9B, CCL19, CCL2, CCL21, CCL28, CCM2, CCN1, CCN2, CCN5, CCND1, CCND2, CCND3, CCR7, CD109, CD14, CD151, CD22, CD247, CD276, CD320, CD37, CD38, CD3E, CD4, CD44, CD55, CD63, CD69, CD74, CD8A, CD96, CDA, CDADC1, CDC14B, CDC25B, CDC42BPG, CDC42EP1, CDC42EP3, CDC42EP5, CDH11, CDH13, CDH16, CDH24, CDH3, CDH6, CDHR3, CDKN1A, CDON, CDR2L, CECR2, CEMIP, CEP126, CFAP221, CFAP43, CFAP46, CFAP54, CFAP96, CFD, CFI, CGNL1, CH25H, CHI3L1, CHPT1, CHRDL1, CHRNA4, CHST11, CHST2, CIART, CITED2, CITED4, CKLF, CLCF1, CLCNKA, CLCNKB, CLDN1, CLDN8, CLEC14A, CLEC2B, CLEC7A, CLIC1, CLIP3, CLMN, CLSTN2, CLTCL1, CLU, CLUL1, CMTM3, CNTFR, CNTN1, CNTN3, CNTN5, CNTNAP1, COL1A1, COL1A2, COL21A1, COL23A1, COL25A1, COL27A1, COL3A1, COL4A1, COL5A1, COL5A2, COL5A3, COL7A1, COL8A1, COL8A2, COL9A3, COLEC12, COMP, CORO1C, CORO2A, CORO2B, COX4I2, COXFA4L2, CP, CPAP, CPEB3, CPED1, CPM, CPNE2, CPQ, CPS1, CPT1C, CPXM1, CPXM2, CRABP1, CRABP2, CRACDL, CRACR2B, CREB5, CRISPLD1, CRLF1, CRTAC1, CRYAB, CRYBG3, CSF1R, CSF3R, CSGALNACT1, CSPG4, CST6, CTH, CTHRC1, CTSA, CTSB, CTSC, CTSD, CTSH, CTSS, CTTNBP2, CUX2, CWH43, CX3CL1, CXCL12, CXCL14, CXCL16, CXCL8, CXCR4, CXXC4, CXXC5, CYB5D1, CYBA, CYBRD1, CYP17A1, CYP1B1, CYP26B1, CYP4B1, CYP7B1, CYTH3, CYTIP, DACT1, DAPK2, DAPL1, DCBLD2, DCN, DDB2, DDIT4, DDR2, DDX25, DENND6A, DEPTOR, DES, DGCR6, DGKG, DGKI, DHRS3, DIO1, DIO2, DIP2C, DIRAS2, DIRAS3, DIXDC1, DLC1, DLEC1, DLG2, DLG4, DLL4, DMD, DNAAF1, DNAH6, DNAH7, DNAJB1, DNAJB4, DNALI1, DNASE1L2, DOCK9, DOK4, DOK5, DPP4, DPP6, DPT, DPY19L1, DPY19L2, DPYSL3, DRAM1, DRC9, DSC2, DSEL, DTX4, DUSP1, DUSP15, DUSP4, DUSP5, DUSP6, DVL1, DYNC2H1, DYSF, ECE1, ECM1, EDA2R, EDARADD, EDIL3, EDN3, EFEMP1, EFHC2, EFHD2, EFNA5, EGLN3, EGR1, EGR2, EGR3, EHBP1L1, EHD2, EIF4EBP1, ELAPOR1, ELF3, ELF4, ELL2, ELMO1, ELOVL6, EMILIN2, EML1, EML6, EMP2, EMP3, ENC1, ENDOD1, ENG, ENPP1, ENTPD1, ENTREP2, EPB41L3, EPHA2, EPHA3, EPHA4, EPHA5, EPHB1, EPHB3, EPOR, EPS8, ERAP2, ERBB3, ERBB4, ERFE, ERO1B, ERP27, ESM1, ESRRG, ETHE1, ETNK2, ETV1, ETV4, ETV5, EVA1B, EVPL, EYA2, EYA4, EZH2, F10, F2R, FABP4, FAHD2A, FAM110A, FAM124A, FAM13C, FAM167A, FAM167B, FAM169A, FAM171A2, FAM180B, FAM20A, FAM20C, FAM234B, FAM3B, FAM43A, FANCI, FAP, FAS, FAT4, FAXDC2, FBLN1, FBLN2, FBLN5, FBLN7, FBN3, FBXO2, FBXO30, FBXO41, FCER1G, FCGR2A, FCGR3A, FCMR, FCN3, FERMT1, FGD2, FGF1, FGF13, FGF7, FGFR2, FGFR3, FGL2, FGR, FHDC1, FHL1, FHL2, FHL3, FHOD1, FIBIN, FJX1, FLNA, FLNC, FLRT1, FLRT2, FLRT3, FLVCR2, FMNL1, FMO2, FMOD, FN1, FNDC1, FNDC4, FOS, FOSB, FOSL1, FOXA2, FOXJ1, FOXP2, FOXQ1, FPR1, FRAS1, FREM2, FRMD3, FRMPD3, FSTL3, FUOM, FXYD5, FYN, FZD5, FZD8, G0S2, GABBR2, GABRB3, GAL3ST4, GALE, GALNT7, GALNT9, GARNL3, GAS1, GATM, GBP1, GBP2, GBP3, GCSAM, GCSH, GDF15, GFRA1, GFRA2, GFUS, GGCT, GHR, GIPC3, GJA4, GJC1, GLDC, GLI3, GLIS3, GLT8D2, GNA14, GNAI1, GNLY, GOLGA8A, GOLGA8B, GOLGA8M, GOLGA8N, GOLGA8R, GPC3, GPM6A, GPM6B, GPR132, GPR153, GPR155, GPR162, GPR173, GPR183, GPR4, GPR83, GPRC5B, GPSM1, GPX1, GPX4, GRAMD1A, GRAMD2A, GRB14, GRB7, GRIK4, GRIN2C, GRK1, GSDMB, GSTM3, GSTM5, GUCY1B1, GULP1, H2AX, HACD1, HAGHL, HAP1, HAPLN3, HAS3, HAVCR2, HBA2, HBB, HCFC1R1, HCK, HDAC4, HDAC9, HELLS, HES4, HEY2, HFM1, HGD, HGF, HHIPL2, HIF3A, HIP1, HK3, HKDC1, HLA-A, HLA-B, HLA-C, HLA-DPA1, HLA-DPB1, HLA-DQA1, HLA-DQB1, HLA-DRA, HLA-DRB1, HLA-DRB5, HLA-F, HLF, HLX, HMCN2, HMGA1, HMOX1, HPN, HRH1, HSD11B2, HSD17B6, HSD3B7, HSPA12A, HSPB6, HSPB7, HSPB8, HTRA3, HYAL2, HYDIN, HYOU1, ICAM1, ICAM5, ID3, ID4, IDO1, IER2, IER5, IER5L, IFI27, IFIT3, IFT70A, IFTAP, IGF2BP2, IGFBP2, IGFBP3, IGFBP5, IGFBP6, IGSF1, IGSF10, IGSF3, IGSF9, IGSF9B, IKZF1, IL15RA, IL16, IL17RD, IL18R1, IL1RAP, IL27RA, IL33, IL33R, IL7R, IMPA2, INF2, INHBA, INHBB, INMT, INPP5D, INSR, IP6K3, IPCEF1, IQCH, IQGAP2, IRAG2, IRAK2, IRF5, IRF8, IRS1, IRX2, ISG15, ISM1, ISYNA1, ITGA2, ITGA3, ITGA7, ITGAL, ITGAM, ITGAX, ITGB2, ITGB4, ITGB7, ITK, ITM2A, ITPR1, IYD, JAG2, JAK3, JAML, JPT1, JUN, KATNAL2, KBTBD11, KCNAB1, KCNIP3, KCNIP4, KCNK15, KCNK2, KCNK5, KCNQ3, KCNS3, KCTD16, KCTD8, KHDRBS2, KIAA1614, KIF12, KIF19, KIF1A, KIF21B, KIT, KL, KLF15, KLF16, KLF6, KLHL17, KLHL3, KLHL8, KLK2, KLK4, KRT19, KRT80, KSR1, KY, L3MBTL4, LAD1, LAGE3, LAMA2, LAMB3, LAMC2, LAMP3, LASP1, LAYN, LCK, LCN12, LCN2, LDHD, LDLR, LDLRAD3, LGALS1, LGALS3, LGALS9, LGI3, LIF, LIFR, LILRB2, LILRB4, LIMK1, LIN7A, LINGO1, LINGO2, LIPG, LIX1, LMO3, LMOD1, LONRF2, LONRF3, LOXL1, LOXL2, LPAR1, LPAR5, LPL, LRG1, LRIG1, LRP1B, LRP2, LRP4, LRP8, LRRC15, LRRC2, LRRC7, LRRC75A, LRRIQ1, LRRK2, LSR, LTBP1, LTF, LURAP1L, LY6E, LYPLA2, LYVE1, LZTS1, MAB21L2, MACC1, MACROD2, MAD2L2, MAFB, MAGI2, MALL, MAMDC2, MAMLD1, MAN1A1, MAOB, MAP2, MAP3K6, MAP3K8, MAP4K4, MAPK12, MAPK13, MAPK4, MATN2, MBOAT2, MCAM, MCTP2, MCUB, MDFI, MDH1B, MDK, ME1, ME3, MECOM, MEDAG, MEGF9, MEIS1, MELTF, MEOX2, MET, MEX3D, MFAP2, MFAP3L, MFAP4, MFAP5, MFGE8, MGAT3, MGAT4B, MICAL1, MICAL2, MICAL3, MICALL2, MID1, MIOX, MLF1, MLXIPL, MMP14, MMP16, MMP9, MMRN1, MOB3B, MPPED2, MPZL2, MPZL3, MRC2, MRGPRF, MROH2A, MROH6, MROH7, MRPL14, MS4A4A, MS4A6A, MS4A7, MSC, MSN, MSR1, MST1R, MT1F, MT1G, MT1H, MT1M, MTHFD1L, MTMR11, MTUS1, MUC1, MVP, MXRA5, MXRA8, MYADM, MYCN, MYEF2, MYH10, MYH11, MYO1G, MYOC, NAB2, NABP1, NAPRT, NAPSA, NBEAL1, NCAM1, NCF2, NCMAP, NEB, NEBL, NECTIN1, NEGR1, NELL2, NETO2, NEXN, NFAM1, NFATC1, NFATC2, NFATC4, NFE2L3, NGFR, NHSL2, NID1, NKX6-1, NMB, NMNAT3, NOD1, NOL4, NOS3, NOTCH3, NOX4, NPC1, NPC2, NPDC1, NPR3, NPTXR, NR1D1, NR4A1, NR4A3, NRARP, NRCAM, NRGN, NRIP1, NRP2, NRROS, NRXN2, NT5E, NTN1, NTRK3, NUAK2, NUGGC, NUPR1, NUPR2, NWD1, NXN, OCA2, OCIAD2, ODAM, OGDHL, OGN, OLFM1, OLFM2, OLFML1, OMD, OPHN1, OR2W3, OSBPL6, OSR1, OTOS, P2RY6, P4HA2, PAFAH1B3, PAIP2B, PAK3, PALM, PALM3, PANK1, PAPLN, PAPPA, PAPSS2, PAQR6, PARP14, PASK, PBX3, PBX4, PC, PCDH12, PCDH17, PCDH9, PCED1B, PCLO, PCNX2, PCOLCE2, PCP4, PCSK2, PDE10A, PDE11A, PDE1C, PDE4C, PDE4D, PDE5A, PDE9A, PDGFA, PDGFB, PDGFRA, PDLIM1, PDLIM3, PDLIM4, PDLIM7, PDPN, PEG3, PELI1, PERP, PFKFB2, PFKFB3, PGAP4, PGAP6, PGF, PGM5, PGR, PHETA1, PHEX, PHLDA2, PHLDA3, PHLDB2, PHYHIP, PI16, PID1, PIEZO2, PILRA, PKHD1L1, PKIA, PKNOX2, PLA2G4F, PLA2G7, PLA2R1, PLAC9, PLAG1, PLAU, PLAUR, PLB1, PLCD1, PLCD3, PLCH1, PLCXD3, PLD3, PLEKHA4, PLEKHA6, PLEKHD1, PLEKHG1, PLEKHG2, PLEKHG4, PLEKHG4B, PLEKHG5, PLEKHH1, PLEKHM3, PLIN2, PLK2, PLK3, PLP2, PLPP2, PLSCR4, PLXDC1, PLXNA3, PLXNA4, PLXNC1, PLXND1, PMEPA1, PNP, PODN, POLI, PON2, POSTN, POU2F3, PPARGC1A, PPL, PPM1L, PPP1R13L, PPP1R14B, PPP1R16B, PRDM1, PRDM16, PRELID3A, PRELP, PREX2, PRICKLE1, PRKCA, PRKCE, PRKCQ, PRKG1, PRKX, PROS1, PROX1, PRR15L, PRRG3, PRRX1, PRSS22, PRSS23, PRSS50, PRTG, PSD3, PSMB8, PSMB9, PTCH2, PTGDS, PTGIS, PTK2B, PTP4A3, PTPN4, PTPRC, PTPRE, PTPRQ, PTPRU, PWWP3B, PXDN, PYGM, QSOX1, RAB15, RAB23, RAB27A, RAB34, RAC2, RAD23B, RADIL, RADX, RAMP1, RANBP3L, RAP1GAP, RAPGEF5, RAPGEFL1, RAPH1, RARA, RARB, RARG, RASD1, RASD2, RASGEF1B, RASGRP2, RASSF6, RASSF9, RBM20, RCAN1, RCAN2, REC8, RELN, RELT, RENBP, RET, RGS11, RGS16, RGS17, RGS2, RGS4, RHBDF1, RHOBTB3, RIMS4, RIN1, RINL, RIPOR2, RIPOR3, RNF150, RNF24, ROBO3, ROM1, ROR2, RPS6KA5, RPS6KA6, RRAD, RRAS, RSPO3, RSPO4, RTN1, RTN2, RTN4R, RUNDC3A, RUNX1, RUNX1T1, RUNX2, RUNX3, RYR1, RYR2, S100A10, S100A11, S100A13, S100A16, S100A2, S100A4, S100A6, S100A9, SACK1B, SALL4, SAMD1, SAMD11, SAMD4A, SAMD5, SASH1, SBSPON, SCARA5, SCD, SCG5, SCML2, SCN1B, SCN3B, SCNN1B, SCNN1D, SCUBE3, SDC1, SDC2, SDC3, SDC4, SDK1, SDK2, SEC14L2, SEL1L3, SELENBP1, SELENOV, SELL, SELP, SELPLG, SEMA3D, SEMA3F, SEMA4C, SEMA6B, SEMA6D, SEMA7A, SERGEF, SERHL2, SERINC2, SERPINA1, SERPINA5, SERPINE1, SERPINH1, SERTM1, SESN3, SETBP1, SFRP1, SFTPB, SFXN3, SGCD, SGIP1, SGPP2, SH2D4A, SH2D6, SH3BGRL3, SH3BP1, SH3BP5, SH3GL1, SH3RF1, SHANK2, SHF, SHISA3, SHMT2, SHPRH, SHROOM1, SHROOM4, SIGLEC1, SIPA1, SIPA1L2, SLC14A1, SLC16A12, SLC16A2, SLC17A9, SLC1A1, SLC1A3, SLC1A5, SLC20A1, SLC24A3, SLC25A15, SLC25A25, SLC25A33, SLC25A37, SLC26A4, SLC26A7, SLC26A9, SLC27A6, SLC29A4, SLC2A13, SLC30A2, SLC34A2, SLC35F2, SLC38A1, SLC39A14, SLC43A1, SLC47A1, SLC4A4, SLC5A5, SLC5A8, SLC60A1, SLC67A1, SLC7A5, SLC7A6, SLC9A5, SLCO4A1, SLITRK5, SLPI, SMAD9, SMIM1, SMIM10, SMIM29, SMOC2, SNAI1, SNAPC2, SNCA, SNCG, SNTA1, SNX22, SNX25, SOD3, SORBS2, SORD, SOX18, SOX4, SOX5, SPAG5, SPARC, SPATA18, SPECC1, SPHK1, SPI1, SPINK5, SPINT1, SPIRE2, SPMIP8, SPOCK1, SPOCK2, SPP1, SPRY1, SPRY4, SPSB1, SPX, SREBF1, SRF, SRL, SRPX, SRRM3, SSBP4, SSC4D, ST3GAL5, ST8SIA1, ST8SIA4, STAB2, STARD13, STAT4, STEAP2, STING1, STK32A, STMN1, STOX2, STRADB, STX11, STXBP5L, SUCNR1, SULT1C4, SUSD1, SV2A, SVEP1, SYDE2, SYNDIG1, SYNE1, SYNGR2, SYT7, SYTL1, SYTL3, TACC2, TACSTD2, TAGLN2, TAP1, TAX1BP3, TBC1D2, TBC1D4, TBX1, TBX22, TBXA2R, TBXAS1, TC2N, TCEAL2, TCERG1L, TCF7L1, TCIM, TCIRG1, TDRD10, TDRD6, TDRD9, TENM1, TENM3, TENM4, TENT5B, TENT5C, TESC, TFCP2L1, TFF3, TFPI, TG, TGFA, TGFB1, TGFB1I1, TGFBI, TGFBR1, TGFBR3, TGM1, TGM2, THBS1, THBS4, TIAM1, TIMP1, TIMP3, TIPARP, TIPE3, TLE1, TLE4, TLR2, TM4SF1, TMC6, TMC8, TMEM100, TMEM108, TMEM117, TMEM119, TMEM132A, TMEM132B, TMEM139, TMEM164, TMEM170B, TMEM171, TMEM176A, TMEM176B, TMEM178A, TMEM178B, TMEM200A, TMEM220, TMEM267, TMEM41A, TMEM44, TMEM51, TMEM59L, TMEM63B, TMEM98, TMOD1, TMPRSS3, TMSB10, TMSB4X, TNC, TNFAIP2, TNFRSF10B, TNFRSF11B, TNFRSF12A, TNFRSF19, TNFRSF1A, TNFRSF1B, TNFRSF21, TNFRSF25, TNFRSF4, TNIK, TNS1, TNS3, TNXB, TOB1, TOP6BL, TOR4A, TP53INP2, TPD52L1, TPO, TRAF3IP3, TRIB2, TRIM14, TRIM2, TRIM22, TRIM47, TRMT9B, TRNP1, TRPM2, TRPM3, TSC22D1, TSHZ3, TSPAN11, TSPAN2, TSPAN33, TSPAN5, TTC39A, TTC39B, TTLL7, TTYH2, TUB, TUBA1A, TUBA4A, TUSC3, TYRO3, TYROBP, UBE2QL1, UBTD1, UCP2, UGT8, UNC13C, UNC13D, UNC5B, UNC5CL, UNC80, UPP1, USP37, USP49, USP51, USP54, UST, VANGL1, VASH1, VASN, VASP, VCAN, VGLL3, VIT, VLDLR, VWA1, WARS1, WASF3, WDR17, WDR31, WDR72, WFS1, WNK2, WNT11, WNT3, WNT4, WNT5A, WSCD2, WTIP, WWOX, XPR1, ZAP70, ZBTB16, ZBTB21, ZCCHC12, ZDHHC11B, ZFP36L1, ZFP36L2, ZFPM2, ZFYVE19, ZMAT3, ZMAT4, ZNF536, ZNF581, ZNF737, ZNF804B, ZSCAN31, ZYX

Column: Table_1.XLSX-Table6-Differential_expression_between_histological_subtypes_in_males_of_hub_genes_from_male-specific_module_in_GC; Table_1.XLSX-Table6-Unnamed_1
Caption: and 55 SBGs in the tumor, of which 32 were common (Figures 2A,C and **Supplementary Table S1**)  Click here for additional data file
Genes (12): AARS2, BYSL, HSP90AB1, KLHDC3, MAD2L1BP, MED20, POLR1C, PPP2R5D, RPL7L1, RRP36, TJAP1, XPO5

Column: Table_1.XLSX-Table7-Differential_expression_between_histological_subtypes_in_females_of_hub_genes_from_female-specific_module_in_TC; Table_1.XLSX-Table7-Unnamed_1
Caption: and 55 SBGs in the tumor, of which 32 were common (Figures 2A,C and **Supplementary Table S1**)  Click here for additional data file
Genes (27): ACAT1, AIFM1, AIMP2, ATP5F1A, ATP5F1B, ATP5PB, ATP6V1H, COQ9, CYCS, ESRRA, FH, GATB, GOT1, GOT2, MDH2, MPC1, MRPL15, NDUFAF4, NDUFB5, NIPSNAP2, POLDIP2, PPIF, SDHB, SDHD, SLC25A4, SUCLG1, UQCRFS1
